Paper: PMC9576683
Source: Rummagene, which extracts columns of genes from supplementary tables. Genes are given as human symbols even where the study used another organism, and not in the table's order.

Column: 42003_2022_4070_MOESM3_ESM.xlsx-Figure_6-Data_for_Figure_6
Caption: Management System https://www.ukbiobank.ac.uk/. Data for Figs. 3 and 6 were provided in Supplementary Data **1**  Supplementary Data 1 (new)
Genes (6): TNFRSF1B, RETN, CRP, TNFRSF1A, IL6, IGF1
